Source: Rummagene, which extracts columns of genes from supplementary tables. Genes are given as human symbols even where the study used another organism, and not in the table's order.

Genes (11): CDKN2A KRAS PIK3CA PIK3CB PIK3CG PIK3R5 PTEN SMAD4 TP53 TP53INP1 TPTE2
Column: EMMM-13-e13502-s005.xlsx-data-Suppl_table_3_Percentage_of_genetic_alteration_in_the_6_most_frequently_mutated_genes_and_in_genes_related_to_PI3K_activation
Caption: rare in PDAC (Eser et al, 2013), as confirmed in the PAAD database (Dataset **EV3**)  Dataset EV3  Click here for additional data file

Genes (29): ATM BRAF BRCA1 BRCA2 CDKN2A EGFR ERBB2 FGFR1 INPP4B INPPL1 KRAS MET MLH1 MSH2 MSH6 PALB2 PIK3CA PIK3CB PIK3CD PIK3CG PIK3R1 PIK3R2 PIK3R3 PIK3R5 PIK3R6 PTEN SMAD4 TP53 TPTE2
Column: EMMM-13-e13502-s005.xlsx-genes-Unnamed_1
Caption: rare in PDAC (Eser et al, 2013), as confirmed in the PAAD database (Dataset **EV3**)  Dataset EV3  Click here for additional data file

Genes (20): BCL2 BIRC5 CCNB1 CCNE1 CDC20 ERBB2 ESR1 EXO1 FGFR4 FOXA1 GRB7 KIF2C MDM2 MELK MYBL2 PHGDH PTTG1 RRM2 SLC39A6 TYMS
Column: EMMM-13-e13502-s007.xls-c-Supplementary_table_1_PI3Ka_gene_signature_in_normal_primary_tumor_from_metastatic_PDACmet_or_localised_pancreatic_adenocarcinoma_PDACloc_chronic_pancreatitis_CP; EMMM-13-e13502-s007.xls-c-Unnamed_51
Caption: and primary tumours from localised PDAC (PDACloc) or metastatic PDAC (PDACmet) (Fig 1A–C, Dataset **EV1**)  Dataset EV1  Click here for additional data file

Paper: PMC8261517
